Paper: PMC9831673
Gene lists read by software from the paper's tables and supplementary files (Rummagene). Names were converted to human gene symbols, whatever the organism studied; row order is not kept.

Column: Table_1.xlsx-Supplementary_Table_2-Supplementary_Table_2_Target_Region
Caption: and FFPE tissue samples were collected from a total of 12 tumor patients ( **Supplementary Table 1**)  Click here for additional data file
Genes (32): AKT1, AKT3, APC, BRAF, BRCA1, BRCA2, CCND2, EGFR, EPHB4, ERBB2, ESR1, GNA11, GNAQ, GNAS, HRAS, KRAS, MAP2K1, MEN1, MLH1, MSH2, MSH6, MTOR, NF1, NF2, NRAS, PIK3CA, PIK3R2, PMS2, PTEN, RASA1, SMO, TP53

Column: Table_1.xlsx-Supplementary_Table_10-Supplementary_Table_10_Trueness_and_Precision
Caption: and FFPE tissue samples were collected from a total of 12 tumor patients ( **Supplementary Table 1**)  Click here for additional data file
Genes (20): APC, BGLAP, BRAF, BRCA1, BRCA2, EGFR, ELP1, ERBB2, FAP, GNAS, KRAS, MLH1, MSH6, NF2, NFASC, NRAS, PC, PIK3CA, PROS1, QPCT
